Gene lists read by software from the paper's tables and supplementary files (Rummagene). Names were converted to human gene symbols, whatever the organism studied; row order is not kept.

Genes (23): ITIH1, FGB, FGA, PON1, KNG1, DEFA3, F5, SERPIND1, AMBP, ITIH2, FGG, APOC1, AHSG, C4B, CLU, APOE, LBP, APOA1, VTN, PF4, C9, APOC3, ALB
Column: ijn-15-1481.nxml--Gene_Names
Caption: color did not correlate with their amounts in plasma (Figure 3 and Figure S3). **Table 2**  Top 20 Most Abundant Plasma Proteins Adsorbed on Magnetosomes and PEG-Fe3O4 Identified by LC-MS/MSAPOEVTNALBIGKCPF4CLULBPIGHG1IGLC3APOC1F5KNG1APOA1FGBFGGITIH2AHSGFGAIGHG2DEFA3PON1C9SERPIND1AMBPC4BITIH1APOC3

Paper: PMC7065717
